Paper: PMC12158884 (part 2 of 3)
Gene lists read by software from the paper's tables and supplementary files (Rummagene). Names were converted to human gene symbols, whatever the organism studied; row order is not kept.

Column: 12672_2025_2905_MOESM8_ESM.xlsx-DEG_and_WGCNA-DEG_between_primary_and_metastasis_site_unknown
Genes (1639): A2M ABCA10 ABCB11 ABCB4 ABCC3 ABCC5 ABCD2 ABCD3 ABCG2 ABHD11 ABL2 ABRACL ACAA2 ACLY ACOT2 ACOX1 ACOX2 ACRBP ACRV1 ACSM3 ACTA2 ACTB ACTG1 ACTN2 ACTR2 ACVRL1 ADAM29 ADAM30 ADAMDEC1 ADAMTS9 ADAMTSL1 ADAR ADCY8 ADIRF ADISSP ADORA2B ADRM1 AEBP1 AFF2 AGPAT3 AGR2 AGRN AHSG AIF1 AKAP4 AKAP6 ALAS2 ALCAM ALDH18A1 ALDH2 ALDH3A1 ALDH3A2 ALDH9A1 ALDOA ALG6 ALOX15 ALOX15B ALOX5 AMPD1 AMPD3 ANG ANGPTL1 ANK1 ANKRD30A AOAH AP1AR AP2M1 AP2S1 AP3M1 AP3S1 APEX1 APEX2 APOA5 APOC2 APOC3 APOD APOE APOH APP APRT AQP1 ARAP1 ARF3 ARF4 ARFGEF1 ARFGEF3 ARG1 ARHGAP1 ARHGDIB ARHGEF4 ARID1A ARL1 ARL3 ARL4C ARL5A ARPC1A ARRDC2 ARTN ASIC1 ASIC2 ASIC3 ASIP ASPH ASTN1 ATG3 ATOX1 ATP10A ATP10D ATP13A2 ATP1A3 ATP1B3 ATP2B2 ATP2B3 ATP5F1A ATP5F1C ATP5F1E ATP5MC3 ATP5ME ATP5MF ATP5PB ATP5PD ATP5PO ATP6V0B ATP6V0E1 ATP6V1B2 ATP6V1F ATXN7 AZGP1 B4GALT1 BAG1 BAG3 BARX1 BAX BBC3 BCAP31 BCAR1 BCCIP BCKDK BCL2A1 BCORL1 BCR BHMT BID BIRC7 BMAL1 BMP3 BMP4 BRI3BP BRPF3 BRS3 BRSK2 BSN BTG3 BTN2A1 BTN2A2 BTNL2 BUB3 C11orf16 C1QTNF7 C1R C1S C4BPA C6 C6orf47 C8A C8orf34 C9 CA12 CA6 CACNA1E CACNA1I CACNB1 CACNB2 CACNG3 CADPS CALD1 CALM2 CAMK1G CAMK2D CAMK2N1 CAMP CAPN15 CAPNS1 CAPRIN1 CAPZA1 CAPZB CARD18 CARM1 CAST CBX3 CBX4 CBX8 CCDC59 CCDC82 CCDC90B CCK CCL16 CCL17 CCL20 CCL22 CCL3 CCN2 CCND1 CCNI CCR1 CCR6 CCT3 CCT7 CCT8 CD164 CD177 CD1A CD22 CD24 CD34 CD38 CD48 CD63 CD74 CD8A CD9 CD99 CDC5L CDH1 CDH10 CDH12 CDH22 CDH6 CDK2AP1 CDK4 CDKL3 CDKN1A CDKN1B CDV3 CDX2 CEACAM5 CEBPA CEBPB CENPA CENPB CENPE CENPH CERS2 CETN1 CFAP263 CFAP74 CFAP97 CFD CFH CFL1 CFP CFTR CGGBP1 CHAF1B CHD2 CHGA CHI3L2 CHKB CHORDC1 CHRM3 CHRNB1 CHRNB3 CHRNB4 CHRND CIRBP CKS2 CLCA1 CLCA2 CLCN7 CLDN18 CLDN2 CLDN3 CLDN4 CLDN7 CLDND1 CLEC3B CLIC1 CLOCK CLTC CLU CNBP CNR1 CNTNAP3 COA3 COG1 COG5 COL15A1 COL1A2 COL3A1 COL4A1 COL4A3 COL5A2 COL6A1 COL6A3 COLGALT2 COMMD3 COMMD7 COMT COPB1 COPS8 COX10 COX5A COX6B1 COX6C COX7A2 COX7B COX7C COXFA4 COXFA4L3 CPA3 CPAP CPB2 CPNE1 CPNE4 CPQ CRABP2 CRB1 CREBBP CREG1 CRH CRIPTO CRISP1 CRNN CRP CRY1 CSDE1 CSH1 CSH2 CSN2 CSNK1E CSNK2B CSRP3 CTBP1 CTBP2 CTDSP1 CTDSPL CTDSPL2 CTNNA1 CTNNB1 CTNNBL1 CTSK CTSO CUL3 CUL4A CXCL10 CXCL11 CXCL5 CXCR3 CYC1 CYP24A1 CYP2D6 CYRIB CYTH1 DAP3 DARS1 DAXX DBN1 DCAF6 DCTD DCTN2 DCUN1D1 DDAH2 DDOST DDX21 DDX39A DDX3X DDX5 DEGS1 DENND11 DFFB DGKZ DHPS DHRS9 DHX33 DHX9 DIP2C DIRAS3 DLEC1 DLL4 DLST DMRT1 DMXL1 DNAJB1 DNAJB6 DNAJC28 DNPEP DNPH1 DOC2B DOP1A DPEP1 DPF3 DPM3 DPP3 DPYSL3 DRG1 DRG2 DSPP DSTN DTNBP1 DUS4L DUSP1 DUX4 DYNLL1 DYNLT3 E2F2 ECH1 EDN1 EEF1G EEF2 EFEMP1 EFNA3 EFNA5 EGR1 EGR3 EGR4 EIF1 EIF1AY EIF2B1 EIF2S3 EIF3E EIF3K EIF3L EIF4A1 EIF4B EIF4G1 EIF4G2 EIF5 ELAVL3 ELK3 ELP5 EMP2 EN1 ENO1 ENOX2 ENPP1 ENPP2 ENY2 EPB41L2 EPB42 EPCAM ERBB3 ERG28 ERH ESR1 ESR2 ETAA1 ETNK1 ETV3 EVI5 EWSR1 EXTL2 EYA3 F13B FAM8A1 FANCM FBL FBN2 FBXL3 FBXL7 FBXO3 FCAMR FCGBP FCGR1A FCGRT FECH FETUB FGF17 FGF2 FGF21 FGF9 FHL3 FJX1 FKBP1A FLG FLNB FLOT2 FMO3 FMOD FMR1 FN1 FNBP1 FNTA FNTB FOXA1 FOXD2 FOXE1 FOXH1 FOXO3 FRG1 FSCN2 FSTL1 FTCD FTH1 FTSJ3 FUCA1 G3BP1 G6PD GABRA5 GABRG2 GAD2 GADD45A GALNT2 GALNT3 GALNT7 GAP43 GAPDH GAS1 GATA3 GATD3 GCHFR GCKR GCM2 GCN1 GFI1B GFRA1 GIT1 GJA10 GLE1 GLRA1 GLUL GLYR1 GML GNA11 GNAS GNB1 GNB2 GNG2 GNG4 GNG5 GNPAT GNRH1 GOLGA5 GON7 GOT2 GP1BB GPKOW GPLD1 GPR108 GPR12 GPR135 GPR137B GPR160 GPR18 GPR35 GPR61 GPX1 GPX3 GRB14 GRB2 GRK3 GRM2 GRM4 GRM5 GRM7 GRSF1 GSN GSTM3 GSTM5 GSTO1 GTF2A2 GUK1 GUSB GYPE GYS2 H1-10 H2AC14 H2AC18 H2AX H2AZ1 H2BC14 H3-3B H4C3 H4C5 HADHB HAND1 HAO1 HASPIN HAX1 HBG1 HCFC1 HCRT HDAC7 HDLBP HES2 HES6 HGF HGFAC HIBCH HIKESHI HINFP HIPK3 HK1 HLA-A HLA-DPA1 HLA-DPB1 HLA-DQA1 HLA-DRA HLA-DRB5 HLA-G HM13 HMGN1 HNRNPA1 HNRNPA2B1 HNRNPA3 HNRNPD HNRNPH2 HNRNPH3 HNRNPK HOXB2 HOXD10 HOXD12 HOXD9 HP1BP3 HPCAL4 HPGD HR HRH3 HSBP1 HSD17B10 HSD17B3 HSD17B7 HSF1 HSFX1 HSP90AA1 HSPA1B HSPA1L HSPA2 HSPA4 HSPA6 HSPA8 HSPA9 HSPD1 HSPE1 HSPH1 HTR1D HTR1E HTR2A HTR2C HTR3A HTR7 HTRA1 HTRA2 HUNK HYAL1 HYCC1 IARS1 ICA1 ICAM1 ID1 IER3IP1 IFI44 IFI6 IFITM1 IFNA1 IFNA8 IFNB1 IFNGR2 IFT54 IGF2R IGFBP2 IGFBP7 IKZF2 IKZF4 IKZF5 IL10 IL11 IL13RA2 IL17F IL18 IL1R1 IL22 IL22RA2 IL2RB IL2RG IL36RN ILK INSL4 INVS IPO5 IQGAP1 IQGAP2 IRF2BPL ISG15 ITGAV ITGB1BP1 ITGB2 ITGB3BP ITGB5 ITM2B ITPRIP ITSN1 ITSN2 JPT1 JRKL JUND JUP KARS1 KAZALD1 KCNE5 KCNH6 KCNIP1 KCNJ16 KCNJ5 KCNK3 KCNK4 KCNQ1 KCNQ4 KCNS2 KDELR2 KDELR3 KDM2B KEL KGD4 KHK KIAA0825 KIAA1614 KIDINS220 KLF5 KLF7 KLHDC2 KLHL1 KLHL32 KLK6 KMT2A KNL1 KPNA2 KRT18 KRT83 KRT85 KTN1 LAG3 LAMB2 LAMC2 LAMC3 LAMP1 LAMP2 LAMP3 LAMTOR2 LANCL1 LAPTM4A LARP7 LASP1 LAT LATS2 LCN1 LDHA LDHB LGALS1 LGI1 LHFPL2 LHX6 LIFR LILRB3 LILRB5 LIMA1 LMAN1 LMNA LONP1 LPP LRRC17 LRRC2 LRRC3B LRRC59 LRRFIP1 LTF LUC7L LUM LYPLA1 MACF1 MACROH2A1 MAGEA11 MAGED1 MAK MAL MAL2 MAN1C1 MAP1B MAP1LC3B MAP2K7 MAP3K2 MAP3K7 MAP4K3 MAPK4 MAPK7 MAPKAPK2 MAPRE1 MAPT MARCKSL1 MARF1 MATN1 MATR3 MBNL1 MCHR1 MCM6 MDK MECOM MED12L MED4 MEF2B MEP1A MGAT5 MGMT MGP MGST3 MIA2 MIDEAS MIF MLANA MLC1 MLYCD MMADHC MMP15 MMP16 MMP9 MMRN1 MOS MPST MRPL1 MRPL20 MRPL27 MRPL28 MRPL3 MRPL51 MRPS2 MRPS24 MRPS34 MRTFA MSMO1 MTA1 MTBP MTCH1 MTCH2 MTHFS MTIF2 MTMR2 MTMR4 MTNR1B MTRF1 MTX1 MTX2 MUC1 MUC12 MUC3B MUC4 MVD MVP MYB MYCN MYL12A MYL12B MYL6 MYLK MYO1C MYO5C MYOC MYOF MYOM2 MYT1L NALCN NAMPT NAP1L1 NARS1 NCBP1 NCKAP1 NCOA2 NCOR2 NCR3 NDST4 NDUFA1 NDUFA10 NDUFA13 NDUFA2 NDUFA3 NDUFAF5 NDUFB10 NDUFB11 NDUFB2 NDUFB4 NDUFB7 NDUFB9 NDUFS2 NDUFS3 NDUFS5 NEK1 NEMF NENF NEURL1 NEUROD1 NEUROD6 NFATC3 NFE2L1 NFKBIZ NFX1 NFYC NHERF1 NIPAL3 NKIRAS1 NME1 NME2 NMUR2 NOL3 NOL4 NOP53 NOP56 NOP58 NOTCH4 NPAS1 NPC1L1 NPC2 NPDC1 NPPA NPR2 NPRL3 NPTX1 NPTX2 NQO1 NR1D2 NR2C2 NR5A2 NRF1 NTS NUCB2 NUCKS1 NUDT21 NUDT9 NUMA1 NUP42 NUP50 NWD2 NXPH3 OAZ1 OCA2 ODR4 OGT OLFM1 OLFML3 OLR1 OPHN1 OPLAH OPN1SW OR10C1 OR12D3 OR2W1 OR51B4 ORC5 OSBPL3 OSBPL7 OSBPL8 OSBPL9 OSTM1 OTOR OTUD4 OTX2 OVOL1 OXA1L P2RX5 P2RX7 P2RY6 PABPC3 PABPC4 PADI2 PAFAH1B1 PAK6 PAM PAPOLB PAPPA2 PARP1 PARP11 PARVB PATZ1 PAWR PAX5 PC PCBP1 PCBP2 PCDH20 PCDHAC1 PCDHB2 PCDHB8 PCF11 PCM1 PCOLCE PCSK2 PCSK6 PDCD4 PDCD6IP PDCL PDE6A PDHA1 PDHA2 PDIA3 PDLIM1 PDLIM4 PDX1 PDYN PER3 PERP PEX19 PFDN1 PFDN2 PFDN4 PFDN6 PFKFB1 PFKP PHF2 PHF20L1 PHF7 PHKG1 PIGC PIK3C2A PIK3C2B PIK3C2G PIK3R5 PIP5K1B PITPNA PITX1 PKD2L1 PLAGL2 PLCB4 PLD3 PLEC PLEK PLEKHA8 PLEKHG3 PLIN1 PLPP5 PLXNA1 PLXNA3 PNMA1 PNPLA2 PNRC1 POFUT1 POLB POLD3 POLE3 POLR1G POLR2A POLR3A POR POU2F1 POU2F2 POU4F2 POU6F2 PPARGC1A PPIA PPM1D PPP1CA PPP1CC PPP1R15A PPP1R17 PPP2CA PPP2R1A PPP2R1B PPP2R2A PPP2R5A PPP2R5E PPP3CB PPP6C PPP6R1 PPT1 PPT2 PPY PRDM11 PRDX1 PRDX2 PRDX4 PRELID1 PREP PRKAR1A PRMT1 PRMT2 PRODH2 PROX1 PRPF31 PRPF6 PRPF8 PRPS2 PRRT1 PRTFDC1 PSAP PSG11 PSIP1 PSKH2 PSMA4 PSMA5 PSMB1 PSMB6 PSMB7 PSMC2 PSMC5 PSMC6 PSMD10 PSMD14 PSMD4 PSMD5 PSMD8 PSPH PTBP1 PTGDR PTGER1 PTGER3 PTMA PTMS PTPN11 PTPN14 PTPN2 PTPN5 PTPN9 PTPRJ PTPRN2 PTPRR PTTG1IP PUM1 PYCR2 PYGM RAB10 RAB11A RAB25 RAB32 RAB5C RAC1 RAD54L RAE1 RAG2 RALBP1 RALGDS RAN RANBP1 RAP1B RARRES1 RASAL2 RASGRF1 RBBP7 RBBP8NL RBM3 RBM4 RBM6 RBMS1 RBP4 RBP7 RCN1 RCVRN REC8 RECK RER1 RFC1 RFXANK RGCC RGS13 RGS17 RGS19 RGS5 RGS7 RHOA RHOC RIN2 RIT2 RNASE4 RNASET2 RNF103 RNF14 RNF24 RNF6 RNF7 RNPEP RO60 ROBO2 ROBO4 ROM1 RPL10A RPL11 RPL13 RPL13A RPL14 RPL18 RPL19 RPL22 RPL23 RPL24 RPL29 RPL3 RPL31 RPL32 RPL35 RPL36 RPL36A RPL36AL RPL37A RPL38 RPL39 RPL8 RPL9 RPLP2 RPP38 RPRD1B RPRM RPS11 RPS13 RPS14 RPS15 RPS17 RPS18 RPS19 RPS2 RPS23 RPS24 RPS25 RPS26 RPS27 RPS27A RPS27L RPS28 RPS29 RPS3 RPS5 RPS6KC1 RPS7 RPS8 RPS9 RPSA RRBP1 RRP1 RRP7A RRP8 RRS1 RTN3 RUNDC3A RUSC1 RYBP S100A11 S100A12 S100A2 S100A6 S100B S100P SACK1C SAE1 SAGE1 SAMD10 SAP18 SART1 SAT1 SBF1 SCD SCGB2A1 SCGB2A2 SCGN SCRIB SCRT1 SCUBE2 SCYL1 SDC4 SDF2L1 SDF4 SDR39U1 SEC11A SEC16A SEC23B SEC23IP SEC24D SEC61A1 SEC61G SEC62 SECISBP2 SEL1L SEL1L2 SELENOW SELPLG SEM1 SEMA3A SEMA4G SEMA6B SEMA7A SEMG2 SEPTIN2 SERF2 SERP1 SERPINA3 SERPINB10 SERPINB6 SERPINC1 SET SF3B1 SFRP2 SFTPA2 SFTPB SH3BGRL SH3GL2 SH3GL3 SHC3 SHCBP1L SHROOM2 SIGLEC9 SIL1 SIVA1 SKIC3 SKIC8 SKP2 SLC13A1 SLC16A1 SLC17A3 SLC18A1 SLC1A3 SLC22A2 SLC22A5 SLC24A2 SLC25A28 SLC25A4 SLC25A40 SLC25A6 SLC26A6 SLC28A1 SLC2A10 SLC2A4RG SLC30A1 SLC30A9 SLC35A2 SLC35A3 SLC38A1 SLC38A3 SLC38A4 SLC39A7 SLC3A2 SLC44A1 SLC44A4 SLC46A2 SLC4A1 SLC4A7 SLC4A9 SLC75A1 SLC7A8 SLCO1A2 SMAD4 SMARCC2 SMC4 SMO SMPD3 SMS SMU1 SMUG1 SMYD2 SNAP91 SNAPC1 SNRNP27 SNRPD2 SNRPE SNTG2 SNURF SNX1 SNX12 SNX14 SNX17 SNX6 SNX8 SOCS3 SOCS6 SOD1 SORBS2 SORL1 SOX13 SOX2 SP2 SP4 SPACA1 SPAG8 SPAM1 SPATA16 SPCS1 SPIB SPINK7 SPINT2 SPTB SQSTM1 SREBF1 SRM SRP14 SRP9 SRPRA SRRM2 SRSF2 SRSF3 SRSF5 SSB SST SSX2 ST6GALNAC1 STAMBP STAP1 STAR STARD10 STARD7 STAT2 STC2 STIP1 STK25 STK35 STMN3 STMN4 STOM STT3A STUB1 STX16 STXBP2 SUCO SULT1A3 SULT1E1 SULT2A1 SUPV3L1 SUSD2 SUV39H2 SVIL SYN3 SYP SYPL1 SYT4 SYT7 SYVN1 TACC2 TACR1 TAF10 TAF11 TAF7 TAOK3 TAP2 TARDBP TAS2R1 TASP1 TAX1BP3 TBCA TBK1 TBL1XR1 TBL3 TBX1 TBXA2R TCEA1 TCF12 TCF21 TCF7 TCP1 TDO2 TDRD7 TEC TECR TEKT3 TENT4A TEX13A TFF1 TFF3 TFG TFR2 TGM3 THBS3 THRAP3 TIA1 TIAL1 TIAM2 TIE1 TIMM10B TIMM8B TK1 TLE2 TLE4 TLE5 TLR10 TLR7 TM2D2 TM4SF5 TM6SF1 TM6SF2 TM7SF3 TM9SF2 TMA7 TMBIM6 TMED9 TMEM123 TMEM126B TMEM131 TMEM14A TMEM14C TMEM176B TMEM200A TMEM205 TMEM258 TMEM259 TMEM50B TMEM54 TMEM74B TMEM9B TMPO TMPRSS11D TMSB10 TMSB4X TMX4 TNFRSF10D TNFRSF14 TNFRSF1A TNFSF10 TNFSF14 TNFSF8 TNNC2 TNNT3 TOB1 TP53 TPI1 TPM2 TPP1 TPSD1 TPST1 TRA2B TRAF2 TRAF3IP2 TRAP1 TRAPPC4 TRIB2 TRIM10 TRIM15 TRIM33 TRIM4 TRIM63 TRIP12 TRMO TRMT5 TRO TROAP TRPC3 TRPC4AP TRPM1 TRPS1 TSC22D1 TSPAN13 TST TTPA TUBA1B TXK TXNDC2 TXNDC9 TXNIP TYR U2AF1 UACA UBA1 UBA52 UBE2D3 UBE2G2 UBL5 UBR5 UCP1 UFC1 UFD1 UPK2 UQCR10 UQCR11 UQCRB UQCRC2 UQCRFS1 UQCRH USP22 USP38 USP6NL UTF1 UTRN UTY UXT VAMP7 VAV3 VBP1 VCP VCY VDAC1 VDAC3 VILL VIM VMP1 VPS26A VPS29 VPS35 VTI1B WAPL WBP11 WBP2 WDR18 WFDC2 WFDC3 WHR1 WNT11 WNT6 WNT7A WT1 WWP1 XBP1 XCR1 XDH XIAP XPO7 XPOT XRCC4 XRCC6 XRN2 YME1L1 YTHDF1 YWHAB YWHAE YWHAH YWHAZ YY1 ZBTB44 ZCRB1 ZFP36L1 ZFP36L2 ZFP37 ZFP91 ZFR ZIC4 ZKSCAN7 ZMYM2 ZMYND8 ZNF107 ZNF117 ZNF14 ZNF146 ZNF197 ZNF20 ZNF202 ZNF223 ZNF256 ZNF266 ZNF268 ZNF275 ZNF281 ZNF286A ZNF337 ZNF37A ZNF43 ZNF460 ZNF638 ZNF8 ZNF80 ZRANB2 ZYX

Column: 12672_2025_2905_MOESM8_ESM.xlsx-LASSO-variable
Genes (18): APOH CADPS CD38 CD63 CPB2 CRP ENPP2 EPB42 HSPA2 HSPA6 PLEK PSPH PTGDR RARRES1 S100A12 SFTPA2 TBXA2R WDR18

Column: 12672_2025_2905_MOESM9_ESM.xlsx-Pri_Bone_DEG-gene
Genes (2147): A2M AASS ABCA8 ABCB6 ABCB9 ABCC6 ABCC9 ABCF2 ABCG2 ABHD15 ABHD17C ABHD2 ABHD8 ABITRAM ACAD11 ACAT2 ACKR1 ACO2 ACOT11 ACOT4 ACOT8 ACOX2 ACP3 ACP5 ACSL1 ACSL3 ACSM3 ACSS3 ACTA2 ACTG2 ACVR1C ACVRL1 ADA2 ADAM23 ADAM8 ADAMTS1 ADAMTS12 ADAMTS18 ADAMTS3 ADAMTS4 ADAMTS5 ADAMTS6 ADAMTS7 ADAMTS9 ADAMTSL1 ADAMTSL2 ADAP1 ADAT3 ADCK2 ADCY4 ADCY5 ADGRB2 ADGRE1 ADGRE2 ADGRF5 ADGRG3 ADGRL1 ADGRL2 ADGRL3 ADGRL4 ADIPOR1 ADIRF ADM5 ADORA1 ADORA2A ADORA2B ADRA2A ADTRP AFAP1L1 AFAP1L2 AFF2 AGAP6 AGPAT2 AGR2 AGTR1 AGTRAP AHSP AIF1 AJUBA AKR1C2 AKR7A2 AKR7A3 ALCAM ALDH18A1 ALDH1A1 ALDH1A3 ALDH2 ALDH3B1 ALDH5A1 ALG1 ALG3 AMFR AMT AMZ2 ANAPC11 ANG ANGPT2 ANGPTL1 ANGPTL2 ANGPTL4 ANK2 ANKHD1-EIF4EBP3 ANKRD29 ANKRD30B ANKRD65 ANKRD9 ANLN ANO1 ANO7 ANPEP ANTKMT ANXA3 ANXA9 AOAH AOC3 AOPEP AP1M2 APCDD1 APIP APLNR APLP1 APMAP APOBEC3A APOBEC3D APOBR APOL4 APOLD1 APOO APPBP2 AQP1 AQP5 AQP7 AQP9 ARAP3 ARC ARHGAP11B ARHGAP20 ARHGAP29 ARHGAP40 ARHGAP42 ARHGEF15 ARHGEF18 ARID3A ARID3B ARL11 ARL8B ARMCX5-GPRASP2 ARMH1 ARNT2 ARRB2 ARRDC5 ARSJ ARV1 ASAH1 ASB9 ASCL2 ASF1B ASGR2 ASNS ASTN2 ATAD2 ATG9A ATG9B ATIC ATOH8 ATP13A4 ATP1A3 ATP1B1 ATP1B2 ATP2A3 ATP2C2 ATP6AP1 ATP6V0B ATP6V0C ATP6V0D1 ATP6V0E2 ATP6V1A ATP8B3 ATP8B4 ATP9A ATPSCKMT ATXN10 ATXN7 AURKA AURKB AVP AVPI1 AVPR1A AVPR2 AZU1 B3GNT7 B4GALNT3 B4GALT6 BAK1 BAMBI BASP1 BATF3 BCAS1 BCAS4 BCAT1 BCKDHA BCL11A BCL6B BEND4 BEX3 BGN BIN2 BIRC5 BLOC1S3 BLVRA BMERB1 BMP6 BMPR1B BMX BNIPL BOC BOLA2 BOLA2-SMG1P6 BPI BPIFB1 BPIFB2 BPNT1 BRI3BP BRIP1 BRK1 BSCL2 BSPRY BST1 BTK BTNL9 BUB1 C11orf21 C11orf24 C11orf96 C12orf42 C16orf54 C17orf58 C19orf38 C1QTNF1 C1orf122 C1orf162 C1orf210 C2CD4B C3AR1 C3orf70 C5AR1 C5AR2 C5orf15 C7 C7orf25 C8orf82 C9orf152 CA1 CABP1 CACHD1 CACNA1C CACNA2D3 CACNG4 CACNG8 CADM3 CALCRL CALD1 CALML3 CALML4 CALML5 CALN1 CAMP CAPG CAPN11 CAPN13 CAPN3 CAPS CARD14 CASQ2 CASTOR2 CAT CATSPER1 CATSPERB CATSPERG CAV1 CAV2 CAVIN1 CAVIN2 CAVIN3 CBARP CBLC CBR1 CBX8 CC2D2B CCBE1 CCDC102B CCDC178 CCDC3 CCDC47 CCDC62 CCDC68 CCDC80 CCL14 CCL19 CCL2 CCL20 CCL21 CCL23 CCL26 CCL8 CCM2L CCN1 CCN2 CCN3 CCN5 CCNA2 CCNB2 CCND1 CCNP CCR1 CCRL2 CCSER1 CD14 CD163 CD180 CD1D CD200 CD244 CD300A CD300C CD300E CD300LB CD300LF CD300LG CD33 CD34 CD38 CD4 CD68 CD79A CD86 CDC25A CDC25C CDC42EP5 CDC45 CDC50B CDCA2 CDCA3 CDCA5 CDH13 CDH24 CDH3 CDH5 CDH6 CDK1 CDK2AP1 CDKL2 CDS1 CDT1 CEACAM4 CEACAM5 CEACAM6 CECR2 CELSR1 CENPA CENPH CENPU CENPX CEP295NL CERS2 CERS4 CERS6 CERT1 CES1 CFAP251 CFAP410 CFAP92 CFD CFH CFI CFP CGN CH25H CHAF1B CHD1L CHI3L1 CHID1 CHP1 CHPT1 CHST13 CHST3 CHTF8 CIAO2A CIAO2B CIAO3 CITED1 CKAP4 CKB CKMT1A CLDN11 CLDN5 CLDN8 CLEC12A CLEC14A CLEC1A CLEC3B CLEC4A CLEC4C CLEC4D CLEC4E CLEC5A CLEC7A CLGN CLIC2 CLMP CLSPN CLSTN2 CLTC CMBL CMPK2 CNKSR3 CNN1 CNPY3 CNTNAP3 CNTNAP3B COA8 COCH COL13A1 COL14A1 COL15A1 COL17A1 COL18A1 COL1A1 COL21A1 COL24A1 COL27A1 COL2A1 COL3A1 COL4A1 COL4A2 COL5A3 COL8A1 COL9A2 COPG1 COPZ1 COQ2 COQ5 CORO2A COX4I2 COX7A1 COXFA4L2 COXFA4L3 CPLX1 CPT2 CPVL CPXM2 CR1 CRABP1 CRABP2 CREG1 CRELD1 CRHBP CRIP1 CRPPA CRYAB CRYBG3 CSF1R CSF2RA CSF3 CSF3R CSMD3 CSPG4 CSRNP3 CSRP2 CST5 CST9 CSTA CTSA CTSG CTSH CTSS CTTNBP2 CTTNBP2NL CUBN CUEDC1 CX3CL1 CX3CR1 CXCL10 CXCL12 CXCL13 CXCL14 CXCL17 CXCL9 CXCR5 CXXC5 CYB561 CYB5A CYB5R1 CYBB CYC1 CYP27A1 CYP2S1 CYP4F22 CYP4X1 CYSLTR2 CYYR1 CZIB DACH1 DBNDD2 DCAF7 DCDC1 DCDC2 DCHS1 DCK DCLK2 DCPH1 DCTPP1 DCXR DEFA3 DEGS2 DENND10 DENND11 DEPDC1 DEPDC1B DEPP1 DERL1 DGAT2 DHCR24 DHCR7 DHFR DHH DHRS13 DHRS2 DHRSX DHTKD1 DIABLO DIO2 DIPK1A DIPK1B DIPK2A DIPK2B DKK2 DKK3 DLC1 DLG3 DLL1 DLL4 DMAC2L DMD DMKN DMRTA1 DMXL2 DNAAF1 DNAH17 DNAJB4 DNAJC12 DNASE2 DND1 DNM3 DNTT DOC2B DOCK5 DOK3 DOK5 DOP1A DOP1B DPEP2 DPPA4 DPYSL3 DSE DSN1 DYNC2I2 DYNLT5 DZIP1L E2F1 E2F2 E2F8 EAF1 EBF2 EBF3 EBP ECHS1 ECRG4 ECSCR EDC4 EDEM1 EDN1 EDNRA EDNRB EEF1A2 EEF1G EFNB2 EGFL6 EGFL8 EGFLAM EGFR EGLN2 EGR4 EIF2AK1 EIF4EBP3 EIF5AL1 ELANE ELAPOR1 ELF5 ELFN1 ELN ELOVL6 EMC10 EMC3 EMCN EMID1 EMILIN2 EMP1 EMX2 ENG ENHO ENOPH1 ENPEP ENPP1 ENPP5 ENTREP1 EPAS1 EPCAM EPHA7 EPHB2 EPHX1 EPHX3 EPN3 ERBB3 ERBB4 ERCC5 EREG ERG ERG28 ERGIC1 ERGIC3 ESAM ESCO2 ESM1 ESR1 ESRP1 ETNK2 ETV1 EVA1A EVPL EXO1 EXOC3L1 EXOC3L2 F12 F13A1 F2RL3 F8A1 FAABTP FAAH FABP4 FABP7 FADD FADS1 FADS2 FAH FAM107A FAM110D FAM124B FAM13C FAM151B FAM162B FAM167A FAM167B FAM169A FAM171A1 FAM174C FAM184B FAM220A FAM234B FAM3B FANCI FANK1 FAP FARSA FASN FAT4 FBN2 FBP1 FBXL16 FBXO2 FBXO27 FBXO3 FBXO6 FCAR FCER1A FCER1G FCER2 FCGBP FCGR1A FCGR2A FCGR3A FCN1 FCN3 FCRLB FCSK FDFT1 FECH FEN1 FERMT2 FERMT3 FFAR2 FGD5 FGF2 FGFBP2 FGFR4 FGR FH FHL5 FILIP1 FILIP1L FKBP2 FLNC FLT1 FLT3 FLT3LG FLT4 FMNL1 FMO2 FN3K FN3KRP FNDC10 FOLH1 FOLR2 FOS FOXA1 FOXA3 FOXC2 FOXD1 FOXM1 FOXP4 FOXRED2 FPR1 FPR2 FPR3 FRZB FSIP2 FUCA1 FUOM FZD8 G6PD GAB2 GABARAP GABRB3 GABRE GABRP GAGE12H GALK1 GALNT15 GALNT18 GALNT4 GALNT6 GALNT7 GALNTL6 GAMT GAPT GARIN1A GAS2 GAS7 GASK1B GATA3 GATA6 GATD3 GBA1 GCA GCHFR GCNT4 GCSAML GDF15 GDPGP1 GEMIN7 GET1 GET3 GFPT2 GFRA1 GGH GGT1 GGT5 GHRL GIMAP5 GIMAP6 GIMAP8 GINS1 GINS2 GIPC2 GIPC3 GIPR GJA4 GJA5 GJC1 GLB1 GLCE GLE1 GLO1 GLT1D1 GLT8D2 GM2A GNA14 GNA15 GNG10 GNG11 GNG4 GOLGA8A GOLGA8B GOLT1A GP1BB GP2 GPAT3 GPBAR1 GPD2 GPER1 GPIHBP1 GPR132 GPR157 GPR160 GPR27 GPR35 GPR4 GPR84 GPRASP3 GPRC5A GPRC5B GPSM3 GPT2 GRB10 GRHL2 GRINA GRM4 GSC GSDMC GSR GTF2H4 GUCY1A2 GZF1 H1-1 H1-4 H2AC11 H2AC15 H2AC19 H3-7 H3C1 H3C4 H4C15 H4C16 H4C5 HACD2 HACD3 HACD4 HACL2 HAL HAPLN3 HAS1 HAS2 HAVCR2 HBA1 HBA2 HBD HBM HCAR3 HCK HCN2 HDAC11 HEATR6 HEBP1 HECW2 HEMGN HES5 HES6 HEXB HEXD HEY1 HEYL HFE HGD HIGD1B HK2 HK3 HLA-DOA HLA-DQA2 HLA-DRB5 HLA-G HLCS HMCN1 HMGB3 HMGCR HMGN4 HOOK1 HOXA10 HOXC10 HOXC13 HOXC4 HOXD1 HOXD10 HOXD3 HOXD4 HOXD9 HP HPGD HPSE HRH1 HS6ST3 HSH2D HSPA12B HSPA1A HSPA1B HSPA2 HSPA6 HSPB2 HSPB6 HSPB8 HSPG2 HTATIP2 HTRA4 HYAL2 ICAM3 ICOSLG ID3 ID4 IDH2 IFI6 IFITM10 IFNG IGDCC3 IGF1R IGF2 IGFBP3 IGFBP7 IGLL1 IGSF6 IGSF8 IHO1 IL10 IL11 IL17RA IL17RE IL1A IL1B IL1RAP IL1RN IL33 IL34 IL6 IL6R ILRUN IMMP1L INAFM2 INKA2 INMT INSYN2A IQANK1 IQCJ-SCHIP1 IQSEC2 IRAG1 IRAK1 IRF5 IRX1 ISLR ITGA1 ITGA2B ITGA8 ITGAM ITGAX ITGB2 ITGB3 ITGB5 ITGB6 ITGB7 ITIH5 ITPK1 ITPRID2 JAG2 JAGN1 JAM2 JCAD JMJD7 JPT2 JSRP1 JUN KANK3 KAZALD1 KBTBD11 KCNAB1 KCNB1 KCNE3 KCNH2 KCNH6 KCNJ2 KCNJ3 KCNJ5 KCNJ8 KCNK15 KCNK6 KCNMA1 KCNN2 KCNN3 KCTD6 KDELR1 KDELR2 KDR KIAA0930 KIF12 KIF14 KIF15 KIF17 KIF19 KIFC1 KIR2DL1 KIR2DL3 KISS1R KLHL26 KLK11 KLK8 KLRC1 KLRC3 KLRF1 KLRK1 KMO KNSTRN KRABD2 KRT14 KRT15 KRT16 KRT17 KRT222 KRT23 KRT5 KRT6B KYNU L1TD1 LAGE3 LAIR1 LAMA1 LAMA2 LAMA4 LAMB1 LAMP5 LANCL2 LAPTM5 LAT2 LAYN LCN2 LCN6 LDB2 LDHC LGALS2 LGALS3BP LGI4 LHFPL6 LHPP LHX6 LIFR LILRA1 LILRA2 LILRA4 LILRA5 LILRA6 LILRB1 LILRB2 LILRB3 LILRB4 LIME1 LIMS2 LIN37 LIN7A LIPH LIPN LLGL2 LMOD1 LMTK3 LMX1B LOC102724023 LONRF2 LONRF3 LOXL2 LPAR6 LPCAT1 LRAT LRATD1 LRATD2 LRCH2 LRFN1 LRIG3 LRP2 LRP3 LRR1 LRRC15 LRRC17 LRRC25 LRRC32 LRRC45 LRRC4C LRRC61 LRRC70 LRRK2 LSM4 LSP1 LSS LST1 LTA4H LTAP1 LTB4R LTK LTO1 LY6G5C LY6G6C LY6K LY86 LYN LYPD1 LYPD3 LYPD6B LYPLA1 LYSET LYZ LZTS1 MACC1 MACIR MACROH2A1 MAD2L1 MAFA MAL MAL2 MALL MANBA MANEAL MAP7 MAP9 MAPK11 MAPK13 MAPK8IP1 MAPK8IP2 MAPKAPK3 MARK1 MARVELD2 MATN2 MB MBOAT7 MCAM MCCC2 MCEMP1 MCM10 MCM2 MCM5 MCOLN3 MCRIP2 MDH1 MDK ME1 MEAK7 MECOM MED12L MEDAG MEF2B MEFV MEGF9 MELK MEOX1 MEOX2 MET METRN METTL13 METTL2A MFAP4 MFSD1 MGP MGST1 MIA MICOS10 MICOS13 MID1 MIF4GD MINDY1 MINDY4 MIS18A MISP MLC1 MLF2 MMP17 MMP19 MMP7 MMP9 MMRN2 MMUT MND1 MNDA MNX1 MOB3A MPC2 MPDZ MPEG1 MPND MPO MPP1 MPP7 MRGPRF MRPL13 MRPL23 MRPL37 MRPL38 MRPL53 MRPS23 MRPS24 MRTFA MRTFB MS4A14 MS4A3 MS4A4A MS4A6A MS4A7 MSI1 MSI2 MSMO1 MSRB2 MSX1 MT-ATP6 MT-CO1 MT-CO2 MT-CO3 MT1A MT1E MT1G MT1M MT1X MT2A MTCH2 MTCL3 MTLN MTRES1 MTSS2 MUC1 MUC2 MUC5B MUSTN1 MYB MYBL2 MYBPC1 MYCT1 MYD88 MYH11 MYH14 MYH7B MYLK MYOM1 MYRIP MYT1 MZB1 NAAA NAB2 NABP2 NACA2 NAF1 NAGA NAT10 NAV2 NAV3 NAXE NBPF9 NCAM2 NCBP2AS2 NCDN NCF1 NCF2 NCR1 NCR3LG1 NCSTN NDRG3 NEB NECAB3 NEFM NEGR1 NEIL3 NEK2 NENF NES NEU4 NEURL1 NEURL1B NEXMIF NFAM1 NFASC NFE2 NFIB NHEJ1 NHERF1 NHLH1 NHSL3 NIBAN1 NIBAN2 NIBAN3 NICN1 NID2 NIPSNAP1 NKAIN1 NKX2-2 NLRC4 NLRP12 NLRP2 NLRP3 NME2 NME4 NME8 NNMT NOD2 NOMO3 NOS3 NOTCH2NLA NOTCH2NLC NOTCH4 NOVA2 NOXA1 NOXO1 NPIPB13 NPL NPR1 NPR3 NPY1R NQO1 NR2E3 NR2F6 NR4A3 NR5A2 NRCAM NRIP2 NRIP3 NRN1 NRP1 NRP2 NRROS NSDHL NT5M NUAK2 NUCB2 NUDT16L1 NUDT5 NUF2 NUP210 NUP42 NUPR2 NXN OAS1 OBI1 OCLN ODAD3 OGFOD3 OLR1 ONECUT2 OR4D9 OR51E1 ORC1 ORC6 OSCAR OSM OTOA OVOL1 P2RX1 P2RY13 P2RY2 P2RY8 PABPC4L PACC1 PACSIN1 PADI4 PAGR1 PALM2AKAP2 PALMD PANK1 PANX2 PAQR4 PARPBP PBK PCBD1 PCBD2 PCCB PCDH12 PCDH17 PCDH19 PCDHB4 PCDHGA12 PCDHGB7 PCDHGC3 PCK2 PCLAF PCSK1N PCSK6 PCYOX1 PCYT2 PDE10A PDE1A PDE1B PDE1C PDE3A PDE4A PDE4C PDE6B PDE6G PDGFRB PDHX PDLIM1 PDLIM3 PDLIM4 PDP1 PDXK PDZD7 PDZRN3 PEX11B PFKFB4 PFN2 PGAP6 PGD PGF PGM1 PGM5 PGR PHACTR1 PHF21B PHGDH PHLDB3 PHYHD1 PI15 PI3 PIGO PIGT PIGX PIK3AP1 PIK3C2G PILRA PIMREG PINX1 PIP4K2C PIP5K1B PIP5KL1 PITX1 PKMYT1 PLA2G10 PLA2G4B PLAAT2 PLAAT3 PLAAT4 PLAC8 PLAC9 PLAUR PLBD1 PLCG2 PLCXD1 PLCXD3 PLD3 PLD4 PLEK PLEKHB1 PLEKHD1 PLEKHG1 PLEKHG4B PLK1 PLN PLPP2 PLPPR2 PLPPR3 PLS3 PLSCR3 PLVAP PLXNC1 PNCK PNOC POC1A PODN PODXL POGLUT2 POGLUT3 POLN POLQ POLR2J3 POLR3K POMGNT1 PON3 POPDC2 POSTN POU3F1 PPFIA1 PPIF PPM1M PPP1R14A PPP1R1B PPT1 PRAM1 PRAME PRDX3 PREX2 PRICKLE2 PRICKLE4 PRKAR2B PRKCB PRKCD PRKG2 PRLR PROC PROK2 PROM2 PRORP PROX1 PRR11 PRR15 PRR4 PRR7 PRRG1 PRRG3 PRRT3 PRSS21 PRSS57 PRSS8 PRTFDC1 PRTN3 PRUNE1 PRXL2A PRXL2B PRXL2C PSMF1 PSORS1C1 PSPH PTAFR PTER PTGER2 PTGER3 PTGS1 PTHLH PTN PTP4A1 PTP4A2 PTP4A3 PTPN20 PTPN21 PTPN6 PTPRB PTPRD PTPRM PTPRZ1 PWP2 PWWP2B PWWP3A PXMP4 PYCARD PYGL QDPR QPCT QPRT QSOX1 RAB17 RAB20 RAB25 RAB26 RAB37 RAB3A RAB3C RAB3D RAB43 RAB44 RAC2 RAD51C RAD54L RADX RAMAC RAMP1 RAMP2 RAMP3 RAP1GAP RAP1GAP2 RAPGEF3 RAPGEF4 RARA RARB RARRES2 RASAL2 RASGRP4 RASIP1 RASL12 RASSF2 RASSF5 RASSF9 RBAK-RBAKDN RBIS RBM47 RBMS3 RBP5 RCAN2 REEP1 REEP4 RELCH RENBP RERGL RESF1 RET RETN RETREG1 RFC5 RGL4 RGMA RGPD5 RGS17 RGS18 RGS19 RGS5 RGS9 RHBDD2 RHEX RHOJ RIDA RIPOR3 RITA1 RMI1 RMI2 RMND5B RNASE2 RNASE3 RNASE6 RNASEK RND2 RNF130 RNF135 RNF139 RNF157 RNF208 RNF212 RNF24 RNF31 RNF43 RNPEP RO60 ROBO1 ROBO4 ROGDI ROPN1 ROPN1B RPL17 RPL39L RPN2 RPS6KA1 RRAGD RRM1 RRM2 RRM2B RSKR RSPO3 RTEL1 RTP4 RUNDC3B RWDD3 RXRA RYR1 RYR2 S100A12 S100A2 S100A3 S100A8 S100A9 S100P S100Z S1PR2 S1PR3 S1PR4 S1PR5 SAA2 SAAL1 SAMD5 SAPCD2 SASH3 SBK1 SBSPON SCAMP2 SCCPDH SCD SCD5 SCGB1D2 SCGB2A2 SCGB3A1 SCIMP SCIN SCML2 SCN4B SCNN1A SCO2 SCRN1 SCT SDHB SDHC SDK2 SDS SDSL SEC13 SECTM1 SELE SELENBP1 SELL SELP SELPLG SEMA3G SEMA5A SEMA6A SEMA6D SEPHS1 SEPTIN1 SEPTIN10 SEPTIN11 SEPTIN2 SEPTIN4 SEPTIN6 SEPTIN7 SEPTIN8 SEPTIN9 SERGEF SERHL2 SERINC2 SERPINA1 SERPINA3 SERPINB10 SERPINB2 SERPINB5 SERPINB8 SERPINE1 SERPINF2 SERPINH1 SERTAD4 SEZ6L2 SFRP1 SFRP2 SGCA SGO1 SH2B3 SH3BGR SH3BP1 SHANK2 SHANK3 SHCBP1 SHE SHFL SHISA9 SHKBP1 SHROOM4 SHTN1 SIGLEC1 SIGLEC10 SIGLEC12 SIGLEC14 SIGLEC7 SIGLEC9 SIGMAR1 SIK1 SIRAL2 SIRPB1 SIRPB2 SIX1 SIX3 SKA1 SKA2 SLC10A3 SLC10A6 SLC11A1 SLC12A5 SLC15A2 SLC16A6 SLC17A9 SLC19A1 SLC1A1 SLC1A2 SLC1A4 SLC22A15 SLC22A16 SLC22A4 SLC24A3 SLC24A4 SLC25A18 SLC25A39 SLC25A40 SLC27A2 SLC2A1 SLC2A10 SLC2A5 SLC31A1 SLC33A2 SLC35B2 SLC35D4 SLC35E1 SLC37A2 SLC38A11 SLC38A12 SLC39A11 SLC39A4 SLC39A6 SLC43A2 SLC44A4 SLC44A5 SLC46A1 SLC49A4 SLC4A1 SLC4A8 SLC61A1 SLC66A1 SLC66A2 SLC66A3 SLC6A14 SLC7A7 SLC9A3 SLCO2A1 SLCO4C1 SLIT3 SLPI SMAD1 SMAD9 SMARCD2 SMIM14 SMIM22 SMIM24 SMPD3 SNCAIP SNCG SNN SNORC SNPH SNRNP25 SNX10 SNX15 SNX20 SNX24 SOD3 SORD SORT1 SOX10 SOX11 SOX17 SOX18 SOX2 SOX5 SOX6 SOX7 SP6 SPAAR SPAG1 SPAG4 SPAG5 SPARC SPARCL1 SPC24 SPDEF SPI1 SPIB SPINK2 SPINK8 SPINK9 SPINT1 SPINT2 SPMIP1 SPN SPNS2 SPNS3 SPP1 SPRY1 SPTBN4 SPTSSB SQLE SQOR SRARP SRC SRD5A3 SRP9 SRPX2 SRXN1 SSX2IP ST14 ST18 STAC3 STAG3 STARD10 STARD9 STBD1 STC1 STC2 STEAP1 STEAP2 STMND1 STOX2 STXBP2 SULT1A1 SULT1A3 SULT1B1 SULT1C4 SULT2B1 SUMF1 SUSD1 SUSD3 SUV39H1 SYDE1 SYK SYN1 SYNPO SYNPO2 SYNPO2L SYT13 SYT17 SYT7 SYTL5 TACC3 TACO1 TACR1 TADA3 TAFA2 TAGLN TASOR TASOR2 TAT TBC1D9 TBL1X TBXAS1 TCEA3 TCEAL7 TCF15 TCIM TCL1A TCN1 TDO2 TDRD10 TDRP TEK TENT4B TESMIN TEX14 TEX2 TFDP1 TFEC TFPI2 TGFB1I1 TGFB2 TGFBR3L THEMIS2 THSD1 THSD4 THSD7A THTPA THUMPD3 THY1 TICAM2 TIE1 TIGD3 TIMELESS TIMM17A TINAGL1 TIPE2 TJP2 TJP3 TK1 TLCD1 TLCD3A TLCD4 TLCD5 TLE5 TLL1 TLR2 TLR7 TLR8 TM4SF1 TM4SF18 TM7SF2 TM7SF3 TMC4 TMC5 TMC6 TMED3 TMED8 TMEM100 TMEM106C TMEM120A TMEM150C TMEM164 TMEM170B TMEM178A TMEM187 TMEM204 TMEM205 TMEM233 TMEM238 TMEM254 TMEM255B TMEM265 TMEM268 TMEM33 TMEM35B TMEM47 TMEM52B TMEM54 TMEM71 TMEM74B TMEM9 TMEM97 TMIGD2 TMT1A TMT1B TMTC1 TNFRSF11B TNFRSF6B TNFSF11 TNFSF13 TNFSF13B TNNI3 TNNT1 TNRC18 TNS1 TNS2 TNXB TOLLIP TOM1 TOM1L1 TOMM40L TOMM6 TOR2A TOR3A TOR4A TP53INP2 TPCN2 TPM2 TPMT TPO TRABD2B TRAPPC14 TRAPPC5 TREM1 TRH TRIB3 TRIM14 TRIM29 TRIM34 TRIM39 TRIM58 TRIM60 TRIM62 TRIM7 TRIP13 TROAP TRPC6 TRPV3 TSG101 TSHZ2 TSLP TSPAN1 TSPAN13 TSPAN33 TSPAN7 TST TSTD1 TTC39A TTC6 TTN TUBB2B TUBB3 TUG1 TYMS TYROBP UACA UBE2C UBE2L6 UBE2T UBXN2B UCHL1 UCP2 UEVLD UHRF1 ULBP3 UNC93B1 UPK3A UPK3BL1 UROS USHBP1 USP18 USP32 USP6 UTP14C UTS2 VAMP8 VAV1 VEGFC VGLL3 VKORC1L1 VLDLR VNN1 VNN2 VPREB1 VPREB3 VPS18 VPS37C VSIG1 VSIG2 VSTM1 VTCN1 VWCE VWF WAS WASF3 WDR62 WDR86 WFDC1 WFDC2 WIPI1 WNK4 WNT6 WNT7B WNT9A WWTR1 XCL2 YAE1 ZBTB16 ZDHHC12 ZDHHC4 ZFP37 ZFPM2 ZG16B ZGPAT ZHX1-C8orf76 ZMPSTE24 ZNF165 ZNF185 ZNF208 ZNF23 ZNF286A ZNF300 ZNF366 ZNF367 ZNF385A ZNF385D ZNF423 ZNF454 ZNF462 ZNF486 ZNF502 ZNF516 ZNF530 ZNF556 ZNF571 ZNF587 ZNF608 ZNF624 ZNF662 ZNF676 ZNF683 ZNF696 ZNF727 ZNF749 ZNF804A ZNF875 ZNF90 ZNRD2 ZP3 ZWINT
